Paper: PMC12008508 (part 1 of 3)
Gene lists read by software from the paper's tables and supplementary files (Rummagene). Names were converted to human gene symbols, whatever the organism studied; row order is not kept.

Column: bi-15-30510-s003.xlsx-GSE30994_BPH-Unnamed_18
Genes (1288): ANKMY1, CCSER1, RAB17, ACRV1, NUF2, XPO6, STATH, SIGLEC1, AR, FOXRED2, BPIFB1, HSPD1, DNAJC7, RHOU, WNK3, SKA1, CA13, PLEKHA7, TRPM4, PIK3R4, NUCB2, CRISP2, TNKS, LCLAT1, ZIC1, PCDHA11, SEC14L1, NECAB2, PDLIM5, SRXN1, C2CD4B, DNAH5, EFCAB6, RFX6, CENPM, GHRHR, SPA17, H2AC15, GEN1, CYP7A1, GPC5, PTDSS1, TIMM8A, PDIA2, PSPH, MROH2B, ITIH1, PPARG, SELENOI, TMED3, TDRD1, LMNB1, BHLHA15, MYO6, SERPINE1, GDPD1, LDHA, CTRB1, FOXD4, TLCD1, FBN2, KIFC1, REPS2, REXO2, GPR101, GFPT1, TRPM6, CENPE, CEP55, SPATA2, UTS2B, HMGA2, ABLIM3, AK5, SPDYE4, AUNIP, NETO2, KCNN2, PPIL6, ATP8A1, PSMD8, BAIAP2L1, CA6, SMC2, PAGE2, NFE2L3, PM20D1, SLC6A11, INSL5, RABIF, SPINK1, RALGAPA2, H1-3, P2RX5, URI1, MBOAT2, MYO19, RIMKLA, COMP, HSD3B1, NAALAD2, HAPLN1, RDH12, MIOS, ZIC2, BBS9, HS3ST1, CTBP1, DYNC1LI1, HEBP2, MPV17L2, RIOX2, CCNG2, RRP1B, MIPEP, SSX1, KRTAP13-1, DCAF6, SNX22, ABCA13, ABCC4, MCTP2, CLSTN2, SLC39A8, CETP, CCL18, CERS4, FAM13C, CSKMT, MRRF, SGPP2, SIPA1L2, ODF2L, EDA, TMEM266, ARHGDIG, ASPM, KYNU, HOXC5, UGT2B4, FH, MELK, DHFR, CCDC87, SLC4A4, MRPL15, PIMREG, ORC6, MYBL2, MEX3A, HCAR1, THBS2, HSD17B2, YIPF7, CGREF1, BAMBI, KIF11, SLC37A1, S1PR2, MGST1, RIBC1, WFIKKN2, RAD54L, SAR1B, AQP11, GAD1, BTBD19, BCL2L14, PPEF1, SGPP1, SPMAP2, KLHL35, CDCA8, TRIP13, MSR1, PAICS, SLC29A2, IMPDH2, CCNYL1, TMEM145, TMEM86A, SOX11, CRB3, GJB2, FAM163A, HGH1, CYP4F2, UBXN8, ZWINT, HHLA2, TRIB1, CXCR4, ZP3, FADS3, NDC1, DNAAF3, TNFAIP8, ZNF680, TGM3, GPR158, RGS16, SHOX, CENPU, GOLM1, NLRP4, DUSP10, ERVMER34-1, LAMA1, EPHA10, NKX3-2, IGSF21, UNC93A, LBH, HPSE, CRX, SST, AGR3, MSTO1, GABRB3, AGGF1, PPP1R14B, DLG2, PCDHA8, CXorf51B, NUDT8, ZBTB10, STON2, SIAH2, C19orf73, CHI3L1, GNAS, MAGEA8, KCNJ11, DLX5, POLR1G, SYCP2L, MEP1B, XDH, EMC9, HMGA1, ADGB, B3GNT6, INSL6, UHRF1, TBX10, LCA5L, AHRR, C4BPB, TARS1, CA1, GRB10, OR10A5, GRK1, MPZL1, GRINA, MB21D2, MMP1, CDKN3, SHCBP1, SPMIP2, ORC5, SLC1A2, TMEM17, NEDD4L, CD163, TEDC2, PARPBP, KIF18B, CNNM2, GGCT, GDF3, LRRC20, YPEL1, C2CD4C, ACER3, TPX2, MACO1, MTHFD1L, CALM3, ACSM1, AURKB, DCAF13, IPO4, H1-4, PPAN, FUNDC2, HMOX1, MYRIP, CALR3, SLC7A13, UGT2B15, TBC1D30, CFAP57, FGA, ASF1B, ERO1B, ACADSB, KLK3, SLC23A2, RUVBL1, PDK3, TEKT4, LYPLA1, IRAK1, TSGA10, CTAG1A, H4C6, SND1, DAO, DNAJB9, CYP26A1, GARIN1B, MUC13, TSPAN13, C8orf34, SKA3, AGR2, TMEM119, DNASE2B, PEX5L, RHPN1, BRCA2, POPDC3, CRYBB2, YBEY, NHSL1, TMSB15A, TDRD12, ERCC6L, MRGPRD, PTPRR, C1orf226, PTTG1, PUS7, MYC, RAD51AP1, SPAG5, KNL1, AHSG, SLC33A2, DDC, MID1, RRM2, ANKEF1, COX7B2, CR1, NFYA, SLC25A33, ARFGEF3, DSCC1, GMPS, FAM111B, OTUB2, RHAG, KNG1, BAGE, GLRA1, EXD3, GRPEL2, DNAI4, ZNF560, NECTIN3, GDAP1, SRM, SLC17A4, EIF2AK1, SLC26A3, UCK2, PCDHA5, CLDN17, LRRC19, SH2D6, IL1A, TICRR, CGA, DTX1, NLRP8, DESI1, SPAG6, USP54, B3GNT4, SLC46A1, ACSS1, FGL1, ZIC5, MAPK10, AGXT2, CLRN3, PLPP4, COL11A1, CENPI, CEP128, FANCD2, ADTRP, KCNJ10, SESN3, MTFR1, XYLB, HS3ST4, TYRP1, PCCB, HK2, TUBB2A, FMR1NB, ARHGAP11A, TMEFF2, CEP97, FOXM1, TM4SF1, CCL8, DNAH1, IBSP, LPCAT3, EXO1, PAQR5, GLYCTK, ACY1, CLDN16, FICD, H3C7, HSPA8, ALG8, SHROOM3, PCDHGB1, KCND1, ADAM12, AKR1D1, ZDHHC11, MRPS28, MESP1, CDC25A, LRRN1, GSTZ1, LIN7A, MACIR, MAJIN, OR10J5, SSX4B, SYCE3, UGT2B17, GUCY1A2, OBP2A, CYCS, KIF25, BMP6, MAGEA6, GNB4, CYP2F1, DLX1, WT1, MUC17, CCNB1, GPR160, CNGA4, CEP41, AMHR2, TIGD3, SLC25A18, CBX4, BANK1, RAMP1, MARCKSL1, ALDH1A3, SAMD5, FOXL2, H2AC8, TRIM68, HAVCR2, KCNK12, SYN3, ROPN1, ENTPD5, PIP, MBL2, TRPM8, CAMKV, PLEKHS1, IFI6, C9orf153, RNFT2, XBP1, UBE2J2, CLDN8, CENPK, CELA1, GSG1L, SLC6A20, FSIP1, ARHGAP28, EDA2R, CDHR5, ZDHHC22, HMBS, LARP1B, TLN2, ZNF556, DNAH9, COPS9, CHIA, FAM3B, ARX, PAGE5, SLC5A5, SPP1, RHCE, F3, ELAVL2, NONO, RDM1, NICOL1, TK1, CD68, IL5RA, FARP2, MPHOSPH9, SAYSD1, NMNAT2, MAGEA2B, TOP2A, PEX11A, BLM, PHETA2, SPINK6, ALPG, KRT77, DAPK1, H4C9, GAL, SLC22A9, NDC80, SHISA2, ODC1, GDF15, WSB2, MDH1B, FMO5, UBE2T, UGT2B10, MYH10, H2AC14, DCAF4L2, TSPAN33, ITGAD, MTFR2, MYO1E, GJA3, ZIC4, APOA5, PDCD2L, LARGE2, DBH, CDT1, ANXA10, ABCC12, ABHD2, NLN, FANCA, BOLA2B, STRADB, MS4A8, CFAP61, CATSPERB, CDCA2, EFCAB10, SNCA, CTXN3, ESRP1, SIGLEC12, DNAAF8, SAMD7, PLA2G1B, HEY2, FGFRL1, SLC3A1, BMP15, PFKFB1, ADPRM, CTAG2, CCNB3, MNX1, POLQ, SLC51A, PRPS1, SLC7A11, DDT, STIMATE, ESM1, ACADL, HSD17B3, H4C8, ENKUR, UVRAG, CRISP3, CYTH3, KLHL40, TNNI3, TUBB3, LIG3, HES4, DHX57, STYX, UNC80, IL20, NCLN, CA2, IL2, MAGEC1, VSTM2L, GPR143, CASP10, ZG16, ARL5B, CDK1, GRPR, CDCA3, LYRM4, GLYAT, GPR88, ECT2, CALCR, SLC27A5, BUB1B, GRM7, TMEM132A, KLK15, KIR2DS4, SLC26A1, ASIP, H2AJ, MKRN3, SV2C, MRPS33, SLC32A1, KIF20A, TRIM27, RIC8B, CSMD1, ELOVL7, SLC19A2, UGT1A6, HOXB9, LRRC39, SLC25A39, E2F8, SEC24D, RPL22L1, ATAD2, CT83, SUCNR1, CRELD2, PSAT1, PTRH2, ZC3HAV1, RRS1, APMAP, PABPC4, ZMYND10, PEX10, TMEM196, CBX8, WNT5A, MUC3A, ACACA, ADAMTS3, CKAP2L, SPRR1B, MCCC2, CDH17, STEAP1, TMCC3, WNT8A, ABHD12, PRKAA1, IL1RAPL1, MKI67, GRK4, RPS6KA3, DIP2A, SLC10A7, ORC1, ADAMTSL1, GRAMD1A, TMPRSS15, ADGRF5, ZKSCAN8, PNLIP, APOC1, RIPK2, SARDH, DIO1, ONECUT1, LHX6, TARP, RGS8, WHRN, CDKN1A, E2F1, FAM133A, SLC16A14, CAMKK1, SLC43A1, CDYL2, TTC29, PTPRT, TSACC, OTOGL, IFT56, SLC16A12, MARS2, SPDYA, KALRN, PKIB, TOX3, AP5B1, SPATA17, ABCG1, ZNF652, MPC2, FSD1L, TUT7, MLX, SERPIND1, RAB39B, AMACR, MEP1A, TJP1, PCSK6, GNL3, IL36RN, DDI2, CNKSR3, ZP1, GMDS, MBNL3, ZNF45, DBNDD1, LYZL4, TTK, WDR17, SNX8, MAGEA1, CLDN3, TTC12, NEIL3, ABHD12B, PCGF5, TUBA1C, POLD2, FRMD8, POC1A, PCDHGC5, FHIT, GC, YRDC, GRIK1, ATOH7, APOBR, FGD2, ADORA3, DEFB126, C11orf86, LACTB2, MANEAL, DEPDC1B, GADD45G, LCE2C, PAPPA2, TUSC2, ADAM7, ZNF385B, LOX, PCLAF, CA5A, METTL1, CADM1, HMMR, B3GALT6, FHAD1, SCN1A, GGCX, SLC36A1, HERC3, MMP10, TACC3, SSX7, ENPP3, H2BC12, KLK13, KLF6, KCNE1, SPTBN2, DNAAF11, MMACHC, NPPC, CCNE2, GNMT, MMP3, KRT20, DERL3, TRIM36, TXLNB, LEMD1, ESCO2, GTSE1, SACK1H, SMIM22, PBK, EDEM1, CREB3L2, C2CD2L, ZNF695, ELF5, SIK1, SYT12, FAM117B, TMEM272, PAFAH1B3, CYP39A1, NALCN, IMPA1, MMP26, SLC25A25, UCN, MND1, MS4A4A, SOCS7, VWA3B, CSAG1, GPA33, SGO1, TMEM52, USP9Y, DQX1, E2F5, MMP8, NSF, SLC30A10, MOV10L1, ADAMTS18, CNTD1, ARG1, SRCIN1, FOLH1, SLC1A4, CFAP43, CANT1, LUZP2, ADGRF4, KIF9, UGT2B11, MSL3B, PRC1, C2orf72, ANAPC5, SLC38A4, CYP17A1, PGAM5, HES6, CLCA2, EFNA2, LRFN2, SPC25, GPR137C, AURKA, RUMY4, NETO1, STMND1, ATP8A2, LRRTM4, SLC22A10, B4GALNT2, EIF4A1, CEP135, LRRC73, PCDHA9, ZSCAN12, CENPL, TMEM220, KRT6B, KLK12, TERB1, TREML1, NUSAP1, ERICH6, SEC14L3, ADPRHL1, OR4N4, PRDM12, IL11, HIVEP1, H1-6, DARS2, MEIG1, FOXD1, SLCO1A2, TM4SF19, DIAPH1, SLC30A5, CASP8, CHPF, CSPG5, H2BC1, PHF8, RPP40, TSPAN19, LRRC31, H2AC25, CENPF, H4C15, GLYATL1, TOP6BL, KICS2, MYH15, PCDHA1, IRF5, ABHD11, VSTM2A, EPHA6, ERGIC1, PAOX, RAB6B, MUC7, H2BC15, DNAH10, AGMO, IQCH, KNSTRN, CPS1, TMEM31, EFHB, MCM4, MAGEC2, SHCBP1L, CENPO, PKMYT1, H2AC4, DMRT1, HLA-DQA2, SRPRB, RPRML, PIGW, RBMY1B, FAAP20, CTNND2, MAP2K6, VEGFA, DNAJC1, C8orf33, ECI2, CENPA, SGO2, RASGRF2, ADAMTS1, HSH2D, JPH1, OR4C3, PLAC1, SYT1, CELSR3, GSG1, UNC5A, CCNB2, MAK, HOXC4, MAGEA4, BRI3BP, CD1A, RFX4, PROP1, LYPD8, OR4S1, GTSF1, ANKRD30A, NEUROD1, PAGE2B, KIF3B, SH2D4A, MATK, ADCK2, CHMP4C, NKX2-1, RAB27A, SLC30A2, APOE, RANBP17, PYCR1, KRT72, RNF144A, BIRC7, SLC52A2, DPYD, RHPN2, CLDN7, MAGEA12, TBX15, ESPL1, TFF3, HTN1, PRR16, BUB1, DPCD, PRTG, IRS4, CETN1, OAS1, HELLS, AGTR1, ABCB11, MON1B, ANK3, TRAPPC3L, ALKBH2, BPHL, POLR3H, TMEM131L, RSPH1, ENDOD1, GBA2, ESRRA, THRB, PLEKHH1, NUCLEOLIN, DLX2, HUS1, TEX13A, CCDC196, THEM6, AGPAT5, SLC9B1, HPN, ENTR1, TMEM45B, HJURP, CPNE7, INSL4, MAL2, AKR1B10, ADAM21, H2BC11, PANX2, CDCA5, ZNF595, FABP5, NLE1, TUNAR, MAD1L1, CYP2J2, MS4A7, CDH15, DLGAP5, MPHOSPH6, TTC23L, CRACDL, ADCY10, WDR4, PDE1C, MCMDC2, CHIT1, SRMS, GUCY2C, PRND, PIERCE1, ZYG11A, RNF157, PANX3, L2HGDH, LILRA5, JAG1, SULT1B1, DTL, APLN, ARHGEF38, PAIP2B, HOXC6, DNAAF4, CDH6, APBA2, PPY, GPRIN1, FKBP4, E2F7, OR10R2, DNAJC22, DUSP2, POU1F1, FASN, CDC45, PRKACB, SLC39A12, PDXP, VWA5B1, GJB1, KIF4A, PRPS1L1, ECE2, HLA-DQA1, CHEK1, IGFBP3, ANKRD34B, BIRC5, KDELR2, NRP1, PRR7, CDC42BPA, FOLR2, SERHL2, DIRAS2, COL12A1, LRGUK, CAMKK2, SYT4, DUSP4, GJA8, OR2T5, MOGAT2, UAP1, SLC6A4, AIPL1, SLC25A17, MITF, SFXN4, CCDC27, ALCAM, MGAT4A, CENPN, LAMB4, H2AC12, PTGFR, EZH2, CDC25C, ATG9B, WDR76, TSBP1, SLC27A2, STIL, HRK, DEMA1, CLPB, OIP5, MAB21L3, DECR1, XIRP2, NCBP2, HEPACAM2, CBS, HSD17B4, ABCC11, MAOA, DTWD2, CLCN5, VN1R4, PTTG2, PACSIN1, GSR, ASCL2, OXGR1, KIF15, RPH3AL, RTN3, ANGPT2, SMKR1, MCM10, ALB, REEP3, PTPN13, TMEM229B, PIK3R3, ELOVL2, SLC39A4, OR51E2, TROAP, SMPD2, FABP1, NCAPG, RAC3, CHCHD7, ONECUT2, VKORC1L1, CD5L, KCNG3, ZNF121, PTPRN2, ST8SIA5, MYO18B, CRYBB3, FCAR, DMRTB1, SMC1B, GSTT4, PRR14L, TGIF2LY, ARHGEF26, FLAD1, SDK1, LILRB5, ALOX15, HAO1, KCNQ2, CDC6, PYCR3, PPFIA2, SPATS2, SIGLEC8, EPB41L4B, SDS, GHRH, H2AC17, CCDC83, NPFFR2, FAM9C, AFP, SSTR1, CCNA2, F12, PDAP1, TRPM2, MUC5AC, MAP2, LRTOMT, CCDC34, SMS, NALF2, PRODH2, EFCAB11, SPOCK1, DEGS1, AGBL1, FCRL2, HSD17B12, HDAC4, GSC, E2F2, ABI2, COL10A1, GIMD1, BOP1, ATL3, H1-2, DRC9, ANLN, CATSPERQ, SLC25A45, DSC1, RASAL2, NOP16, PPP3CA, PTRHD1, ALDH3B2, MANF, COXFA4L3, OR10H1, PODXL2, NAT8, DENND3, SPC24, S100A7, LRG1, PDE6C, INPP4B, CHRNA1, CBLN1, KCNMB2, CDKN2C, FOXG1, SAMD13, TMEM232, MYH13, RETNLB, RAD51, H2AC11, AIMP2, CNGB3, EEF1D, DNAJC6, SLC45A2, RELN, PLK1, SLC12A8, MAPK8IP2, ZDHHC21, CACNA1D, PCNX2, FKBP6, CCDC110, DIAPH3, SIM2, NCAPH, ANOS1

Column: bi-15-30510-s003.xlsx-GSE30994_BPH-Venn_diagram_data
Genes (28): SLC30A4, ELAPOR1, LFNG, C2, PPP1R1B, TMC5, PABPC1L2B, OR51E1, RAB3B, PRAC1, DSG2, GALNT3, UBD, DPP4, AGA, NCAPD3, SEC14L2, C1orf116, MMP7, CD24, TMEM33, CNTNAP2, PLA2G2A, OLA1, DHDH, PIGR, NPY, LAMP2

Column: bi-15-30510-s003.xlsx-GSE30994_BPH-Unnamed_25
Genes (16): ODF2L, PDE1C, RASGRF2, CTRB1, BTBD19, FGD2, NAALAD2, HSD17B3, DNAH1, VEGFA, FADS3, EXD3, ADAMTS1, GBA2, EDA2R, SIK1

Column: bi-15-30510-s003.xlsx-GSE69223_LA-Unnamed_16
Genes (847): IL31RA, BAZ2A, SEC23B, SIM2, ELL3, MAP3K13, PLA2G2A, CDC50B, EPOP, RAB17, EPS8L1, GREM2, PSAT1, EPB41L4B, CRISP3, SYNGR2, ADCY1, ROPN1B, TMEM178B, KLK4, CDC25A, TMEM125, TRAF4, BCL2L10, PCSK6, SACK1H, RNF157, TPD52, KCNJ16, ANKRD16, CNTNAP2, SLC25A48, FAM174B, TMED3, MAS1L, SLC5A11, ERGIC1, FARP1, ARSD, TGFA, PGAP6, SLC45A2, DUS3L, EEF1A2, SV2C, HDLBP, HSH2D, AKR1C1, SLC17A1, CLDN3, TFF1, SLC19A1, KNG1, ZNF765, MMP26, LMO1, TIMM17A, RIMS2, HEPACAM2, IFIH1, QPCTL, EBF2, SLITRK4, PERM1, ERVH48-1, ASPHD1, GABRA1, LRATD1, CLDN4, ADAM8, THBS4, ZBTB7B, ACACA, SP100, PTPRN2, SGPP2, SMARCA4, ZNF462, SPIC, RIBC2, RRAD, FABP5, CRYBA2, CEP83, ZGRF1, SYT7, SLC7A11, CFAP43, SYT13, MAU2, GOLT1A, LMTK2, GOLM1, NRAP, TC2N, PHKG2, ROPN1, H2AC8, ATP2C2, NANS, HBEGF, SNX5, KCNE1, CRISP2, NRXN1, SIX4, ENTPD2, SIDT1, CYP4F2, AK9, SLC9A7, CCDC138, CORO1B, H2AC25, HOXB13, H2AJ, SNAP91, TBX1, FKBP1B, KRT18, COL2A1, LAMP5, DIO1, SLC39A6, TACSTD2, ATP8A2, AKAP9, OAZ3, BIK, FGD2, TMED6, SYNE4, COLEC12, ALOX15, FOXA1, DHDH, MB, KLK11, CHDH, FCRL4, CYP4F11, LRRC31, SLC22A12, PIAS2, TJP2, HOXC4, HELZ2, CCDC197, MZB1, RAC3, FAAP20, GPT2, CMTM4, SLC38A11, MFAP5, SLITRK5, ELAPOR1, KCNC3, TMEM223, KRTAP11-1, SMPDL3B, EPN3, MYBPC1, SLC12A2, SPRR1B, H2BC11, DNAJC21, TFF3, ACRBP, LRRC7, KCNN2, MESP1, RAB3B, TNFSF10, NUP210, PYCR3, FRMD5, STMN1, ZNF552, ARRDC1, CENPM, TM7SF2, IL17RB, PLEKHB1, SEL1L3, RTN1, AICDA, CECR2, IHH, SCNN1A, GARIN5A, ACSL3, PTPRJ, ADRB1, JMJD4, WT1, PLS1, NPBWR1, LHFPL3, SLC37A1, LFNG, SLC46A1, KCNC2, SEZ6L2, KCNE4, TRIB1, TTC7A, KCNMB3, STXBP2, MYO6, CBS, BMPR1B, DAPK2, CASKIN1, RASEF, TEK, NAAA, PASK, DACT2, GMDS, CFHR3, PTK6, SAMD13, VSTM2L, UNC5D, ABLIM2, LCTL, TDRD1, CCL18, SLC25A15, ESRRG, MICAL2, MBL2, SLC25A10, DPP4, RAB27B, TMEM45B, FAM3B, PAQR6, DNAH1, TRIM14, FSD1L, ESRP1, SOX14, AP1S3, PTRHD1, MBOAT2, HPN, ELF5, H1-2, KRTCAP3, STK24, CCDC102B, FKBP4, PLEKHH1, GALNT3, BCAM, HHLA2, COXFA4L3, HMX1, MYO5C, SLC13A2, TSPYL6, DCXR, TEDC2, CLGN, CBX2, LRRC8B, TMEM121B, TMC5, MCCC2, LENG9, AP1M2, CASP10, POPDC3, FLG2, GLMP, SLCO1B3, DYNLRB1, EPHA5, RAB3D, ADPRHL1, TSTD1, FLNB, TIMM23, C22orf42, NWD2, AOC1, ELFN2, ATP8A1, UCKL1, GHRHR, ST6GAL1, ELAVL2, CSNK1E, TMEM178A, HID1, COL28A1, NEUROG1, COL9A2, CXCL14, KRT35, GFUS, GJB1, ADGRV1, SLC13A3, SLC67A2, RGS17, DHTKD1, WWC1, COL26A1, DNAH5, CTH, MALT1, BEND4, GAP43, CYB5R5, IRX2, HLCS, PRDX4, CNOT9, FMOD, FAAH, MUC3B, RBM15, SLC6A14, MS4A3, SREBF1, SLC44A4, MAL2, OR5H1, STYK1, ACTL10, ARX, ALCAM, IMPG1, ACSM1, GLOD5, DIRAS2, DSC2, SMIM21, MOGS, CD320, IGSF5, APOF, SPINT1, MLPH, CYLC1, B3GAT1, C2, SLC10A4, GPR158, RABL6, CA5B, NEDD4L, FEV, ANKRD30B, SH3RF2, ST8SIA2, CYTH2, RORC, FRMPD3, STEAP4, HK2, CYP4F8, IQCH, BICD1, PRSS33, ERAP2, DNMBP, MPC2, ACSS1, CPNE4, DLX2, LPAR2, DHCR7, TMC4, SLC4A4, PIGK, CANT1, SCD, MARCKSL1, SLC22A23, ELOVL2, CDK19, PTPRT, PDE6C, BAIAP2L1, IL1RN, ACLY, STAP2, UPK3A, EPB41L5, NKX2-2, KLC3, KLK12, UNC5A, CDH26, NEK5, HMGA2, RAP1GAP2, BLTP1, HOMER2, CCDC57, CHIT1, SPATA3, ENTREP2, FKBP11, MVK, SCAND3, GAD1, NPAS2, ZNF74, L1CAM, MCTP2, EPCAM, GREB1, BTG4, ALB, KCNN4, AFMID, SOCS4, LY6K, SSPN, CPLX2, CST1, CALCA, ODC1, C10orf90, RPL22L1, ITSN1, CREB3L1, APRT, GJB6, SLCO1A2, CNKSR2, GDAP1L1, TRPV6, COL11A1, GTSE1, NDUFA7, MUC2, FXYD3, CYB561, KLHL32, ANKRD37, SLC12A3, MCF2L, LRRC8E, ARFGEF3, GRB14, CDCA8, ZNF511, RDH11, C9orf152, FBP1, SPOCK1, SALL3, SACK1E, SMIM31, FYB2, ADAM7, SLC6A13, RNF144B, PON2, AGMAT, AMACR, STEAP1, NUP62CL, HS6ST3, GNAS, CCDC110, C14orf39, HYAL3, IKZF2, ERBB2, KCNK12, SGSM3, CHRM3, ARHGEF26, ANKS6, GRP, CBLC, SLC12A8, TSPAN13, ORC5, SLC35B3, SLC17A5, SERPINA10, PPM1H, CDC14A, TSPAN1, CCDC187, ABAT, PPP1R14B, TREML1, CSNK1G3, GREM1, CSGALNACT1, C1orf116, RTKN2, CREB3L4, HOXC6, TLCD1, GJB2, INTS11, SHANK2, SBK1, ZYG11A, PEX10, POF1B, WDR97, ABCC11, SLC43A1, REG4, SP8, KLK15, ZNF613, ISG20, MAGEA8, CAMSAP3, PODXL2, PPP1R1B, SLC33A2, GNG4, TFPI2, TLL2, GALNT7, AZGP1, MYDGF, SLC12A1, ETNK1, SFRP4, MYRIP, ALG13, TSPAN12, ARHGAP27, TMEM238, CYP39A1, ZNF551, CXADR, C1orf53, ZNF688, AGR2, FAM3D, PIP, HGD, MNX1, ORM1, TSPAN3, BAIAP3, PMM2, ZNF497, AMD1, EPHA10, PGC, CWH43, CLDN7, PCDH8, KLK2, GNAT1, AGR3, DLX1, NECTIN2, GPC5, KCNH6, ENTPD5, MIA3, TRPM8, TRIM58, DUS1L, KDM8, CERS4, ZBTB24, GCNT1, TSPAN8, EN2, PTGR3, PYCR1, CST2, ENTPD6, SMIM22, SH3RF1, OR8G1, SPEF2, ILDR1, DEUP1, GPR160, HMGCS2, TMEM26, ABCC4, PLIN1, CLDN2, TRIB3, RALYL, RDH16, MIPEP, CHL1, GNG13, NKAIN1, GPX5, ANO7, PRKAA1, RAP1GAP, GDF15, AHSG, TOP1MT, SMCO4, MIPOL1, CAMKK2, DSG2, SLCO5A1, SNTN, ZDHHC9, CCSER1, HECW2, RHBDL1, NLRP2, EFCAB10, STX19, ABCG1, COL10A1, PPM1E, TSC22D1, ISX, MMP10, SH3GL2, ZNF577, TRIM36, PLEKHA7, SERINC5, LSR, DNASE2B, ST6GALNAC1, CYP27B1, SLC5A7, GPR22, F2RL1, LRG1, ACOXL, TTC39A, LMX1A, FOLH1, TBC1D30, ARMC3, ATP2C1, NKX2-3, PGM3, SAMD5, GDPD1, PLA2G7, ECT2, PCDH15, FAM222A, CYP2C18, PCK1, MCM10, MAPK4, ENTREP1, CCDC154, NKX3-1, PAX9, SHROOM1, MON1B, SLC9A1, HIPK4, ENPP3, CAPN15, ATP6V0E2, SLC27A2, SLC44A5, REPS2, PLPP5, CIMIP1, ELMO3, SERHL2, B4GALT1, NOL12, SPDEF, CATSPERG, CNGB3, TRMT10A, LPCAT3, SAXO5, PDLIM5, DHCR24, PSEN1, MUC12, TESMIN, RHPN2, LRRC59, CGREF1, OR51E2, LAMP2, CTNND2, CENPN, IRX4, SLC7A1, BEST3, EGF, KCNA2, CABP4, CFAP61, SLC7A8, SERINC2, CYB5A, DNAH11, SLC25A42, PLEKHS1, ZG16B, TDRKH, UTP23, PRSS8, CNTD1, ZNF578, PRAC1, ZIC2, DKK4, STEAP2, DPP6, POSTN, PROC, TMTC4, SPAG6, INPP4B, ERG, SSX1, NALF2, FASN, SLC30A4, CLDN8, GAL, AQP11, IAPP, CLCN3, TMPRSS2, WDR72, SPG7, LUZP2, ATP11B, DYDC2, SERPINA3, BHLHA15, NLRP12, IFNAR1, H2AC17, H2BC12L, ACP3, GNMT, TTC6, PRR15L, PARP15, GNPNAT1, C2orf72, CCL17, LDLRAD3, IFT81, UQCC3, FFAR2, NPY, KRT8, RPS6KC1, KLHL20, IQGAP2, POU3F3, NME1, CDC25C, PDZK1IP1, ETNPPL, SLC26A4, TMEM52B, ALDH3B2, BSPRY, PRDM16, MMP15, CYP3A43, MS4A8, UAP1, ANXA3, SIAE, SLC45A3, SLC25A37, ASPN, RAB25, IGFBPL1, ZDHHC12, GRHL2, ELOVL7, MFAP3L, NECTIN3, RFX3, FAH, MAP7, PRR36, SOAT1, CENPI, NAALADL2, ADPGK, PCMTD1, TAC1, ELK4, ICA1, HCAR1, RBM47, CHMP4C, SOX10, B3GNT6, HERC4, GABRB3, TRPM4, CTHRC1, ERBB3, PNKD, ARPP21, MAB21L3, SPINT2, UBE2U, KIAA0319L, TMC7, CYP1B1, RAB26, LIPH, DNASE1, IYD, PPP1R9A, DBNDD1, NGEF, HSF5, CHI3L1, SLC17A4, TTC36, KCNH8, SRCIN1, TTLL12, TEX15, TGM3, PLA1A, ARFIP2, TIFA, TMCO2, HMMR, SEC14L2, CARD14, CRACR2B, INSM1, ULBP2, RET

Column: bi-15-30510-s003.xlsx-GSE69223_LA-Unnamed_18
Genes (1589): FILIP1L, SEMA3E, ADAMTS9, TRPC4, MAP3K12, TRIM42, RABGAP1L, MGP, MEOX2, CXCR4, SLMAP, TCEAL2, INPP5B, GPC6, RNGTT, MAP6, ANO4, EIF4A2, MACC1, SYNE1, GP5, RADX, MSRB3, MCC, VSTM4, RARS2, TCF21, KAZALD1, FUT9, AOX1, TTC28, LTBP4, CCDC136, C3, KRT222, MYLK, ETV1, HSPG2, GAS6, EFEMP2, FAM124B, LASP1NB, UGT1A6, NRG2, PSRC1, PHKG1, PTGES3L, ITGB8, GUCY2C, MYH11, ITGA1, NKAIN2, RSPH9, PLXNA4, MBD5, TMEM119, SPRED1, HS3ST3A1, TMEM67, KANK2, SLC43A3, MROH7, KCNK10, NAB1, MAL, COL9A1, SIN3A, CCDC181, KRT23, RUSC2, SLIT2, GFRA1, DNAJC15, MYT1L, PHACTR1, PAX8, PKHD1L1, SERPINB1, IGFBP6, PTX3, FNDC5, COL1A2, IL33, LPAR5, ANKS1B, SULF2, FAIM2, HTR2A, TTBK2, P2RY10, TEAD1, TUBB1, LRRN3, KAZN, CD200, EHBP1L1, IRAG1, EMP3, RMDN2, ABCB9, FAM163A, FERMT2, SEMA3A, SEMA6D, NOS1, TRPS1, TMLHE, INPP4A, ST6GALNAC5, MAP3K20, PALM3, F13B, GRK5, PPARGC1B, CELF2, PTPN21, CCDC169, CHGB, GPR84, PCSK5, DAB1, CPA3, ZNF208, SLC9B2, NPR2, CFD, TRPC6, BUB3, ENAH, IGF1, IL21, PTGER2, SUSD2, COL4A6, ACTG2, EPAS1, KIRREL1, PTPRC, CCDC89, PGR, ACTA2, PRELP, TRAT1, PLPP7, CYB5R2, RAB12, DCHS1, HFE, SERPING1, CCDC7, WNT16, ADORA3, GRIK1, BMP4, TGFB2, KLHL14, TMEM221, TAFA2, GPRIN3, RAI2, CLCA4, PTGDS, COL4A2, ABCA13, TARS3, NTF3, SPTBN1, PTPRZ1, RHBDL3, CCDC152, NHS, CABS1, TACR1, PLK2, APC, FLT3LG, DMRT3, RYR2, LMO4, EXT1, AEBP1, GLIS2, B3GALT2, AIF1, PARM1, GIT2, PTPRD, ACOT11, SLC38A4, CELF4, GPR39, HOXD10, FRMD6, RCN3, OPRM1, PLEKHA2, VWCE, TACR2, PPP1R16B, CD37, ECRG4, INHBE, CMKLR1, CPNE5, FBLN2, UBXN10, ADAMTS1, HES5, PDZD2, EPHA2, COLGALT2, HEPH, S100A4, QSOX1, LGR5, FGF1, STC2, WDFY4, LARGE1, CDH10, DNAI3, KCNMA1, GPX2, NLRP1, SSX2IP, FBLN1, TTC23, GBP6, FRRS1L, CNBD1, HOGA1, NAV3, HMGCLL1, TIMP2, SPRED2, ZNF891, NDRG2, FHL1, TENM2, GPX8, DYNC1LI2, CRNN, TF, NT5DC4, ENPEP, SH3BGRL2, BHMT2, CSMD3, IL17A, USP9X, N4BP2L1, STK10, CHRM2, GAB1, CRISP1, IRAK3, CD22, GNAO1, GSK3B, CD84, AKAP12, SCNN1D, NEK9, GALR1, ZC3H12D, PENK, GPR87, COL13A1, IL31RA, ACVRL1, COX6A2, RPGRIP1L, IFI16, JAM3, ZMYM6, LCP2, CCND2, SH3PXD2A, ENO2, SLC46A3, IL1R2, C1QTNF1, A2M, SOST, PGF, AJUBA, SAMD14, QPRT, EGFLAM, CABP1, TNFRSF4, NEXN, COL3A1, FAM107A, SH3PXD2B, AOPEP, XG, TUB, SAXO4, TMEM200A, CLIP2, PLCL1, NEGR1, NAP1L3, COX8C, GATA5, CHST3, STRIP2, ATP6V0D2, SLC8A1, SPOCK3, NOL10, PLPPR4, ACOX2, TESPA1, DUOXA2, COL4A1, KCNMB1, ACACB, MXRA7, DOCK9, IFT80, CAMK4, SKIDA1, TNIK, NAT2, SGCG, GPR161, SCN5A, CNTLN, MBNL1, YAF2, TBC1D28, WIF1, MAMLD1, GBP2, IP6K3, DENND5B, L3MBTL4, GUCA1C, WFDC3, TRIM31, FGF2, KIFC3, CHSY3, DDIT4L, KMT2C, KCTD5, CAV2, AGTR2, SOX17, PHYHIPL, C12orf75, STOM, GJC1, P2RX2, BMPER, KCTD15, SNAP25, NAALAD2, DTNA, CCDC171, PRKCB, CAMK1G, CFAP410, RAB37, SLC24A3, EDN3, CRYGD, MYOZ2, FGFR4, LSAMP, DSC1, KCNQ5, CEP126, CYP4B1, BFSP1, LAPTM4B, MAPKBP1, ROBO2, MTTP, RAB40A, NCR1, PRSS35, MALRD1, ECM2, TBXA2R, TMX4, ARSI, LHCGR, ST18, FAT3, SMIM10L2A, SNX7, EDIL3, LAYN, ELANE, BMP2, INSYN1, SPATA6, DPYSL3, LRRTM2, RAB11FIP4, PRKCA, PCED1B, FPR1, NRG1, SYDE1, GEM, C1R, NDN, FOXF1, PLD1, STARD4, AREG, DNM3, CCDC88A, CDC37L1, ANP32D, PCLO, PARPBP, BRCA2, FAM162B, AFF2, SHC3, FLNA, ITGB3, AMOTL2, PRR18, EHD2, SLC19A3, ZNF536, DRP2, GFI1, COL6A2, MRTFA, CDKN1C, ADAMTSL3, DIXDC1, MYH6, CFH, ADH1B, USP2, PRG2, SYT11, CIBAR1, AKAP19, ZNF366, WNT11, KLF12, RCSD1, EDA, RGS4, WFDC1, TECTA, LDB3, TNS1, SRRM4, PLCG2, ANKDD1A, VIL1, PTHLH, ERVFRD-1, PCSK1, S100A8, HORMAD2, TSHZ3, PEX5L, SYNPO2L, ARHGEF9, EMILIN3, RCAN1, CNRIP1, RBFOX3, SLC36A1, RFC3, NAGS, DOK6, DHX35, PPP1R3C, KCNJ8, ATAD3B, PDLIM7, ATP1A2, RASSF4, INTS4, DNAH12, EDNRB, RBPMS, COX7A1, EPB41L3, TPCN2, SLC7A14, IGSF1, HSPB8, LRRC4, CDH26, SCARA5, HNRNPC, PMP22, PMAIP1, PTGS1, FMO2, SYT1, SPART, LTB4R, EFCC1, LIN9, JAZF1, JCAD, SYNGR1, PNMT, TXK, WIPF3, RPP30, NAV1, STOX2, ADAM30, FBLN5, CACHD1, SLC2A3, CFAP65, HLF, PODN, FGFR2, MAMDC2, HOXD11, GBP1, PADI4, S100A6, BMP1, KY, PEAK1, EFEMP1, AHNAK2, BICD2, MEX3B, ELN, KIF26B, ADAM12, SMPX, ARL10, SPARC, ARID5B, RIN3, RNF213, DNAJC27, WNT5A, PTGIS, PDE5A, MYOCD, SERPINE1, HAPLN1, PCOLCE, ADGRF4, MPP2, ENTPD1, KHDRBS3, NLRC3, SPRR2B, KCNK3, FEZ1, TSC22D2, UNC5C, IGDCC4, MYO7A, CXCR3, TMEM62, SIT1, SERPINE2, ARK2N, SIGLEC6, SPARCL1, CYP19A1, ANO6, SULT1E1, TNFRSF11B, NRXN3, SAMD12, FOXF2, ARSB, IL16, RAP2B, NSL1, ID3, TNFSF8, SLC14A1, CAVIN2, VAV3, CRTAM, MMP21, GNAZ, MFSD2A, HAVCR2, ROR1, INVS, SV2A, CALHM6, DCN, ADRA1D, PDYN, SPAG17, TACC1, PNMA8A, TCF7L1, TGFB3, SYNC, ABI1, PALD1, FCGR1A, GPSM2, TLL1, SDC3, AP4E1, CEP68, ARMH4, NTNG2, TRAF5, DNHD1, CDK15, EPB41L2, NID1, NEK11, ABCC9, TOR1AIP2, SLC47A1, CPS1, CH25H, TMTC1, PRPH2, CACNA1G, PIK3R4, SYN3, ZCCHC18, SGCB, FHOD3, SMAD3, UNC5B, CLCNKB, COCH, PDE1C, CSRNP3, PLSCR1, RAB40B, ZNF117, GALNT13, PTPN11, ITGB4, SGCA, POU3F1, FBLIM1, FYB1, KRTAP3-3, MITF, AOC3, MTMR11, PDX1, CXCL2, RNF175, STAP1, ADAMTS12, PDGFRA, HTN1, TOX2, SLC25A4, DGKG, CCDC8, DOCK3, C2CD3, GALNT14, KLHDC1, SCD5, MYOF, HERC1, MCM3AP, PAK5, EFNA5, CAMK2A, PCDHB4, GLI2, PDGFC, CCN2, MET, OPCML, SMTNL2, EIF4EBP2, DSTN, ST6GAL2, TAF7L, TXNL1, SLC4A3, TAFA1, VCAN, B4GALT6, TPMT, BEND6, TLE4, PLEKHH2, NDP, MS4A1, NIPAL4, ARL4D, ZNF771, CHRDL2, FGF14, SCN7A, KCNQ2, FST, FMO1, HOXD4, USP25, BEST1, HHIP, APLP1, CHRNB4, KCNT2, DST, ME1, ISL2, TMEM106A, CDH17, GATA6, EZR, EIF4E3, ITGB1BP2, COL8A2, SPON1, C7orf57, HSPB6, ARHGAP4, GADD45A, KIF7, HTR1E, ITGA4, VAPA, RASGRF1, GIPC2, RASGRF2, ACSL4, FUT6, MAOB, NUP88, TRPV2, TMEM132C, NXPE3, PIEZO2, PCDH10, KLHL10, SLC23A2, SLFN13, WNT4, VWA3B, MCF2, BTN2A1, KCNB1, TBX4, SMOC1, S100A5, GIPC3, VIPAS39, GNB4, OBSL1, ASB2, ITGB1, PRKAR2B, DUOXA1, AHNAK, HUNK, NTRK1, FLACC1, GAL3ST1, CCDC190, PITX2, SLC35G1, ATE1, IGFBP7, GCK, SCGB3A1, ARHGEF40, DSG3, ADAM33, ADAD1, HECTD2, MTBP, SLC16A4, CABLES1, TCEAL7, EPCIP, OSCAR, SCG5, LAMA4, TRPC1, SYT9, CYP3A7-CYP3A51P, NALF1, PABPC4L, IL13RA2, LRRC34, CYP1A1, EGFL6, GPM6B, DRC11, CLCA2, CCDC80, GNG2, MAP1B, PPP1R1A, MYADM, CORO2B, PARVA, FKBP7, KCND1, RGS13, ZIC1, CRYAB, SGCD, LTBP1, CD5, SLC17A6, COL16A1, TBL1X, TMEM100, IDO2, PPP1R12B, CHRDL1, OLFML1, LRRC2, CNIH3, LPAR1, PRTFDC1, ADH4, LILRA2, TLX3, TFE3, TRAF3IP3, TBC1D1, ST3GAL1, CEL, GLIS3, KCNE5, ZFP36L2, AGPS, KIAA0319, NLGN3, RUBCN, NES, GSTM1, DMPK, ASPNAT, CHST6, CLEC7A, FBXO17, DKK3, AQP2, SPTB, NPPC, ITSN1, PCOLCE2, ELAC2, BMP5, FGF7, NMUR1, AXIN2, SULF1, NRK, CEACAM6, GJA1, SCARA3, INPP5D, OXR1, CHRNA4, UBE2E1, C1S, HSPB7, ANGPT1, IKZF3, LAMB1, SERP2, SORBS1, HRH1, KIF23, PLPP3, ADGRB2, GCNT4, E2F2, GLT1D1, BEX1, F10, BEND5, ZNF519, TGS1, TSLP, NTRK3, ADA, ANK2, PCDH18, CCL21, UNC80, GALNT6, MSH3, DNAJB5, SRPX, HDAC9, ADAMTS18, RARRES2, DYNC1I1, HMCN2, SLC2A5, IL17D, OSBPL6, ZNF483, SLC7A3, PRICKLE2, ACE2, TMEM45A, PRCD, SMR3A, BTNL9, PCDHB12, NPTX2, ZEB2, MAP4, FAM20A, TMPRSS6, BNIP2, CKM, ODAD2, DUSP19, PAQR5, NEURL3, ITM2A, ANXA6, LCA5, TIAM2, ITGA9, OCA2, ADRA1A, ARK2C, RNF150, EFCAB13, PLA2G2C, RND3, LPP, SERPINB4, HYCC1, FGFR1OP2, ASB4, SCN2B, SMR3B, TRERF1, TPM2, CPA6, ARHGAP22, RPS6KL1, COL6A1, PRKG1, CLIP4, NTNG1, THAP2, LYVE1, SHE, UCHL1, GPIHBP1, CACNA1B, HAS2, SLC1A6, C1QL1, SLIT3, RAD51B, SSTR2, MYOZ3, CAV1, TGFBR3, PCDH9, CENPI, SMIM10, TFPI, ADCY5, BTBD19, FRMPD4, SERPINB3, MAP2K5, KCNJ3, CLMP, LEP, LY6D, CATSPERE, ETV5, STUM, PTPRB, USH1C, NEU3, ZNF28, RBP1, GEN1, ADH1C, LDHAL6B, NR1H4, CXCL13, ADGRD1, PTH1R, NBAS, P2RY13, NCKAP5L, CD3G, CEP19, GPR82, ARHGAP20, FOXE1, SP2, ZNF423, UCHL5, TPPP3, MAN1A1, CLIP3, PAPPA, MOCS1, COL5A1, ACSS3, TRHDE, SRL, CTSK, CCN1, GATM, NELL2, GLDN, ESYT3, ROR2, PPARGC1A, CDC42EP4, EOMES, FXYD6, PGM5, TTYH2, USF3, TMEM158, BLK, FAT4, KCNN3, BMP7, JPH3, NRP2, SOX5, HPCAL4, WBP2NL, TMEM35A, ASXL3, OSR2, TM6SF2, RARG, CYP11A1, EPHA3, RBPMS2, PNMA1, SYN1, PDE4DIP, HIF3A, SLC6A11, PITX1, TMEM139, VSNL1, STK33, HECW1, PHLDA1, EPHA7, LOC728392, RUNDC3A, TBC1D19, NCAM1, CHN1, CPXM1, PLAC9, IFI44L, SRCAP, SORCS2, LMOD1, GPM6A, NOG, RETREG1, CPN2, HAS3, RREB1, TMEM37, IL6ST, CBLN4, ANKRD35, CCN4, SLC9A9, ZNF503, XIRP2, HMCN1, BST2, EMP1, CTF1, SLC18A2, SYNPO2, RFX6, CXCL12, ZNF732, GSTM3, MAPK14, CCDC196, GLIS1, SACK1B, OPTN, NPY1R, IFT140, PDK4, B3GNT7, SCGB1A1, COL6A3, SNAI2, DPT, FCRL5, ZNF382, ZCWPW1, FHAD1, ZNF516, TMEM108, TRO, FNDC1, KCNIP3, DAPP1, MPRIP, CD40LG, TSPAN18, RGS9, NACAD, MMP14, SERPINA5, MYOM1, ITGA8, RAB9B, GBP4, PALLD, EPHB1, ERAP1, TENM3, CLIC6, HIC1, MAP1A, INSYN2A, THBS1, GABRA5, PYHIN1, BDNF, SCUBE3, TPSAB1, CMYA5, WSCD2, ESM1, PRMT1, RNF32, THSD7A, CYGB, GPR155, ADAM22, COL17A1, SH3GL3, NT5E, CREM, FGFR1, MGARP, ZNF385B, FXYD1, HEY1, HELLS, FBN1, ACTC1, ITPR1, NID2, GRIK2, HSPA2, NLRP14, SSC5D, ATRNL1, TRH, SCRG1, TPM4, CEMIP, ALDH1L2, GRIA3, IL9R, RARA, CPEB1, DAPL1, WNT2B, HACD4, MYLIP, HHIPL2, PRNP, RSPH14, ATP6V1G2, PTGFR, TPST1, PCDHB7, LAMA2, RGS12, LUM, FAM43B, ASPH, MPO, KCNAB1, TM4SF1, TRIP6, TMEM234, SYNPO, ASPA, CD99L2, APBA2, GSTM5, DSCAML1, ST14, NDC80, EFHC2, POLH, SACS, RGS22, TBX2, MDN1, DCC, CADPS, SOS2, DDO, MYL1, LMOD3, RNF112, P2RY12, UBASH3B, TEX15, ADGRL3, RECK, LINGO2, GPAT2, RIMS3, NR4A3, TGM1, CCDC69, MMP16, TBC1D2B, MPL, FAS, DENND2A, NR2F6, CDKL2, ATP11C, TMEM200B, KANSL1L, ETV4, PNMA8B, IDH3A, CA8, ANO5, DKK1, WFDC10B, SMAD7, FAAP20, TCAP, COL27A1, RRAD, S1PR1, TNC, TULP2, LCAT, GDF10, TMEM176A, ABI3BP, GAGE1, NFASC, LMO3, EID3, DNAJB4, GABRB1, BCAR1, C8orf88, CALD1, KRT4, GNAL, CDKL1, C1QTNF7, MARVELD1, SACK1D, NPY2R, RCAN2, CX3CL1, UGT3A1, ZFHX2, SLC6A6, PPP1R14A, TP53AIP1, DTNB, CASD1, PRICKLE1, CYP3A5, TGFB1I1, CATSPERT, C7, NUDT10, FGF10, PREX2, TRIM9, CCDC3, SOCS1, TAGAP, CCDC85A, CPAP, SPMIP10, FRY, MEIS1, RUNX1T1, WWTR1, KMT2A, LRCH2, CCR6, IFNA16, LTBR, LRRC17, TMIE, TMEM200C, CDH2, SFRP2, MFAP3L, ZC3H4, MELTF, ANTXR1, METRN, RHOJ, PER3, CX3CR1, MSANTD4, KCNE3, ACTN2, FEZF2, ITGA7, MEIS2, SCART1, SMAD6, ZNF660, LPIN1, NIPSNAP3B, SEL1L2, SSPN, WNT6, DCAF4L2, BMAL2, SERPINB5, KCNJ15, KIAA0408, VIT, NEURL1B, CPNE6, EPYC, SLC15A4, FYN, RIPOR2, HTR1F, ANKRD34C, TMEM40, MKX, CSF1, ZNF883, MLC1, PLN, CNTN1, SEMA5A, VMO1, RBP4, VSTM2A, FAXDC2, NAB2, KRT40, CDKL5, GAB3, TBX5, TNFRSF25, FOXL1, HIGD1B, MCM10, FOXN4, AXDND1, FRMD3, EMX2, ZNF711, TIMP3, PAK3, PPP1R14C, ISYNA1, ELAVL3, STAC, MFAP4, RGS1, FILIP1, BDH2, RAB38, CA3, SLC35F4, RGL1, OGN, MUC4, SLITRK6, TRPM6, SHROOM4, ARL9, FCAR, BCL11A, APOBEC3C, NKX6-3, HPD, CFL2, NUP93, NPAS4, SPATA6L, S1PR3, RBFOX1, INSL3, PSEN1, CCBE1, FGD6, TRDN, ID4, XIRP1, ADA2, MYBL1, PAGE4, CTSC, CNR1, EDN2, TENT5A, ANGPTL1, ST8SIA1, RBMS3, KATNAL1, COL14A1, SMC1A, ANP32E, PPARG, HMGA1, STON2, METTL15, RASL12, MASP1, CAV3, FGF12, HSPB2, FZD7, DCLK2, ATP6V1C2, PPM1N, HLA-DRB4, C6orf141, SVIL, SRD5A2, GSN, BNC2, CDHR1, VCL, GGT5, RGN, MCAM, TOX, PNMA2, CLU, STMN2, HS6ST2, DPYSL2, SLFN11, ADAMTS6, STXBP5L, PLSCR2, TNFRSF10C, ADAMTSL4, LRP1B, IFFO1, VWA5A, CAVIN3, LANCL3, BPIFB1, DAAM2, ALKAL2, DCLK1, CYP2C9, KCP, LIMS2, DOCK10, HSD11B1, ALPK3, CEACAM21, KNDC1, NDNF, PCDHB16, SBSPON, TRIO, TMEM8B, ITIH5, MMP28, CSMD1, TRIM16, CCDC102B, SERPINF1, ADRB3, SLC6A16, C5orf34, ZCCHC12, ARHGAP24, JAKMIP2, RGS7BP, SLN, TWIST2, GLT8D2, CAPZA3, SMTN, HAPLN4, FRZB, RNF180, VIP, CLEC12A, GLI3, CRIP3, ECM1, ASTN1, AGPAT4, PDE7B, TAAR9, SEMG2, FLNC, SNCG, SMARCA2, GSTM4, FOSL1, HOXD13, COL5A2, ACKR3, KCNH2, PLCD4, CAMK1D, PEG3, COL5A3, FCHSD2, DESI2, IL12A, KITLG, EPHX3, SAMD9L, ANKRD53, C4orf33, ACTA1, CEP57L1, COL4A4, LGR6, DRD2, GGTA1, WNT2, NT5DC2, RHOBTB1, RIPOR3, HTR3B, SUPT6H, ASAP1, KANK4, DZIP1, RSAD2, TVP23A, ADGRB3, COL1A1, CFAP221, C16orf89, C1QTNF2, INMT, BRD3, C11orf58, TNNC1, PLEKHA4, CD300LG, MAGEB4, MTMR7, ADAMTS5, DPP10, MYNN, HSPB3, NCF4, ANGPTL2, DDR2, SLC38A5, ZNF804A, TPM1, CD72, NAALADL1, CDC42EP3, KRT14
